Paper: PMC13805063
Source: Rummagene, which extracts columns of genes from supplementary tables. Genes are given as human symbols even where the study used another organism, and not in the table's order.

Column: v1.xml-Table_1-Cytokine
Genes (9): IL10, IL1B, IL34, IL2, IL37, IL18, IL6, IL5, IL17A
